Paper: PMC8481467
Gene lists read by software from the paper's tables and supplementary files (Rummagene). Names were converted to human gene symbols, whatever the organism studied; row order is not kept.

Column: 41598_2021_98120_MOESM1_ESM.docx-3-Gene
Caption: function measures (FEV1, FVC, and FEV1/FVC ratio) of discovery stage are presented in Figure **S1**  Supplementary Information
Genes (30): GNA14, ZNF527, DENND11, SHROOM2, TTC3, CCR2, TSLIG3A, PADI2, WDR54, DCTD, ARHGEF33, PDE3B, HCK, ASXL2, NOM1, ZDHHC12, MYO18A, NPAS4, FATE1, ALDH3A1, NSG1, CFAP47, ANO2, MAN2B1, GLB1L2, RASL12, LCORL, KARS1, SLCO5A1, KICS2

Column: 41598_2021_98120_MOESM1_ESM.docx-4-Gene
Caption: function measures (FEV1, FVC, and FEV1/FVC ratio) of discovery stage are presented in Figure **S1**  Supplementary Information
Genes (27): GPR156, ATP13A2, ADGRG6, HLA-DQA2, NFATC1, GABRG3, ASNSD1, GPR18, CALML5, ITGA7, GRIK4, CCDC18, ZNF180, PDE3B, NSG1, PCDHA10, MYO18A, FATE1, PDE9A, ARHGEF33, PDP2, AARD, ACTL7B, ZNF736, ZSCAN10, RBM41, RPAP2
